Source: Rummagene, which extracts columns of genes from supplementary tables. Genes are given as human symbols even where the study used another organism, and not in the table's order.

Genes (639): ABRACL, ACADVL, ACKR3, ACLY, ACTA2, ACTB, ACTN1, ACTR2, ACTR3, ADARB1, ADPRS, AEBP1, AKAP13, ALDH18A1, ALDOA, ALOX5, ANKRD17, ANKRD9, ANOS1, ANTXR1, ANXA1, ANXA2, ANXA4, AP2M1, APMAP, ARCN1, ARF4, ARHGAP18, ARHGDIB, ARID4B, ARL4C, ARL6IP5, ARPC2, ARPC3, ARPC5L, ASS1, ATF3, ATP1B1, ATP5F1B, ATP5F1C, ATP5PO, ATP6V1D, ATR, AUP1, B2M, B4GALT5, BACC1, BACE2, BAIAP2L1, BCAT1, BCL2L1, BCL2L2-PABPN1, BGN, BHLHE40, BHLHE41, BRD2, BRI3, BTG1, BUD31, C11orf24, C19orf33, C1QB, C1QBP, C1QTNF5, C3, C4A, CALD1, CALM1, CAMTA1, CAP1, CAPN2, CAPZB, CCAR1, CCDC80, CCN1, CCN2, CCN4, CCND1, CCNY, CCT3, CD14, CD163, CD24, CD47, CD9, CD93, CDC42BPA, CDC42EP5, CDC42SE1, CDC50A, CEMIP, CFB, CFI, CHCHD1, CHI3L1, CHN1, CHPF2, CILP, CKAP4, CLDN1, CLPTM1L, CLTA, CLU, CMTM6, CNN3, CNOT2, CNPY2, COL10A1, COL11A1, COL12A1, COL15A1, COL1A1, COL1A2, COL3A1, COL4A1, COL4A2, COL4A5, COL5A1, COL5A2, COL6A2, COL6A3, COL8A1, COL8A2, COLEC12, COMP, COPS5, CORO1C, COX6B1, CPXM1, CRELD2, CRIP1, CRISPLD2, CSDE1, CSE1L, CSNK2B, CST3, CSTB, CTBP1, CTHRC1, CTSA, CTSB, CUL3, CXCL14, CXCL16, CXCR4, CXXC5, DAB2, DAD1, DAP3, DCAF13, DCBLD1, DDAH1, DDIT4, DDX39A, DDX41, DDX5, DESI2, DOK5, DPYSL3, DRC11, DSP, DSTN, DUSP6, DUT, EDEM3, EEF2, EFEMP2, EFHD2, EGFL6, EHD4, EHF, EIF2S2, EIF3C, EIF4A1, EIF4E2, ELOC, EMC7, EMILIN1, ENO1, EPCAM, EPPK1, EPRS1, EPYC, ERGIC2, ESYT2, ETF1, ETV1, EVL, F11R, F2RL1, FAM107B, FAM114A1, FAM120A, FDPS, FEN1, FERMT2, FIBIN, FKBP11, FKBP9, FN1, FNDC1, FOSL2, FTH1, FTL, FZD7, GADD45B, GALNT1, GALNT2, GALNT3, GAPDH, GAS6, GBP1, GFPT1, GGNBP2, GJB2, GLB1, GLG1, GLT8D1, GNAS, GNB1, GNB4, GNG5, GNL2, GNPTAB, GOLM1, GORASP2, GOSR1, GPI, GPX1, GPX8, GSPT1, GTF3A, GUK1, GXYLT2, HACD3, HARS1, HDAC1, HDGF, HEG1, HK1, HLA-A, HLA-B, HLA-C, HLA-DPA1, HLA-DPB1, HLA-DRB1, HLA-E, HMCN1, HNRNPA2B1, HNRNPD, HOPX, HOXB3, HSD17B4, HSP90AA1, HSP90B1, HSPA1A, HSPA4, HSPA5, HSPA8, HSPA9, HSPB1, IARS1, ID2, IDH2, IER3, IER5, IFFO1, IFI16, IFI27, IFI44, IFI6, IFIT1, IFITM1, IFITM2, IFT20, IGF1, IGFBP2, IGH, IL13RA1, IL1R1, IL7R, ILF3, INHBA, IRAK1, ISG15, ISLR, ISM1, IVNS1ABP, JMJD6, KDELR2, KDELR3, KIAA0930, KIAA1217, KIF26B, KIF5B, KLF6, KMT2E, KPNA2, KPNB1, KRT18, KRT19, KRT7, LAMA4, LAMB1, LAMP1, LAP3, LAPTM4B, LAPTM5, LDHA, LGALS1, LGALS3BP, LGMN, LIMA1, LIMK2, LOX, LOXL1, LRRC47, LSM4, LTBP2, LTBP3, LUC7L3, LUZP1, LXN, LYPLA1, LYZ, MAFB, MAGED1, MAL2, MARCKS, MDH1, MDH2, MED16, MELTF, MEST, METRNL, METTL3, MFAP2, MFAP5, MFSD1, MGAT4B, MICA, MICAL2, MICOS10, MIF, MLEC, MMADHC, MMP2, MRM2, MRPL15, MRPL3, MRPL41, MRPS15, MS4A7, MSN, MSRB2, MT1H, MT1X, MT2A, MTDH, MTHFD2, MUC1, MXRA5, MYADM, MYL9, MYOF, NABP1, NADK, NANS, NBR1, NCOR2, NDUFA13, NDUFV1, NEXN, NFKBIA, NHP2, NICOL1, NID2, NME1, NNMT, NOL7, NPC2, NPEPPS, NUCB2, NUP88, NXN, OAZ1, OBSL1, OSMR, OST4, OSTC, P4HA2, P4HB, PABPC1, PAICS, PALLD, PAPOLA, PAPSS1, PARP12, PCBP2, PCDH7, PCLAF, PCNA, PCOLCE, PDIA3, PDIA6, PDPN, PERP, PGK1, PGLS, PHLDA1, PHLDA2, PHPT1, PLAU, PLAUR, PLK2, PLOD2, PLPP5, PLXNA1, PLXND1, PMEPA1, PNN, POLR2H, POSTN, PPIB, PPP4R1, PRDX1, PRDX5, PRKD1, PRPF40A, PRPF8, PRRC1, PSEN1, PSMA2, PSMA4, PSMB1, PSMB2, PSMB3, PSMB6, PSMC2, PSMD14, PSMD6, PTBP3, PTGDS, PTGFRN, PTGS1, PTPRF, PTS, PUS7, PWP1, PXDN, PYCARD, RAB14, RAB2A, RAB31, RAB7A, RABAC1, RABEP2, RALA, RAN, RARRES1, RBFOX2, RBM25, RCAN1, RCN2, RCN3, RFLNB, RGCC, RGS1, RGS4, RNASEK, RNASET2, RNF145, RNF7, RPN1, RPN2, RRBP1, RRM2, RUNX2, S100A11, S100A4, S100A6, SAC3D1, SAMHD1, SAMM50, SAT1, SCG2, SCG5, SCNN1A, SCO2, SCP2, SDC1, SDC4, SDF4, SEC16A, SEC61G, SEL1L3, SELENOM, SERBP1, SERPINB1, SERPINE1, SERPINF1, SERPINH1, SFN, SFRP2, SFXN4, SGMS2, SGPL1, SGSH, SH3BP4, SHB, SHC1, SHISA2, SIK1, SIPA1L2, SLC12A8, SLC20A1, SLC25A36, SLC2A10, SLC2A3, SLC35A2, SLC38A1, SLC39A10, SLC39A14, SLC44A1, SLC66A3, SLIRP, SLPI, SMARCA4, SMC3, SMCO4, SMURF2, SNAI2, SNRPB, SNX7, SOCS3, SOD2, SORL1, SPARC, SPATS2L, SPCS1, SPCS3, SPP1, SPRY1, SPTAN1, SQLE, SRI, SRP19, SRP72, SRPRB, SRPX, SRPX2, SRRM2, SRSF5, SSBP1, STAU1, STEAP1, SULF1, SURF4, SYNCRIP, SYTL2, TACSTD2, TAGLN, TALDO1, TAPBP, TBCB, TCEA1, TCF25, TCF4, TCIRG1, TDO2, TGFBI, THBS1, THBS2, THY1, TIMM23, TIMP1, TIMP3, TM4SF1, TMED3, TMED9, TMEM14B, TMEM158, TMEM45A, TNFRSF10B, TNFSF4, TOP1, TPD52, TPI1, TPM1, TPM2, TPM3, TPM4, TPR, TRAPPC4, TRIB1, TRIM14, TRIM8, TTC3, TUBA1B, TUBA1C, TUBA4A, TUBB, TUBB2A, TUBB4B, TUBB6, TUFM, TUFT1, TUG1, TXN, TXNL4A, TYMS, U2AF1, UAP1, UBA1, UBE2H, UBXN4, UCP2, UFC1, USP16, UXS1, VAMP8, VCAN, VDR, VEGFA, VGLL4, VPS28, WASHC4, WASL, WDR45, WFDC2, WSB1, WSB2, XRCC5, YTHDF2, YWHAB, YWHAZ, ZC3H15, ZMAT3, ZNRF1
Column: oncotarget-07-37649-s002.xls-Supplementary_Table_S2-Unnamed_1
Caption: cells and the matrix [26, 31]. Here, we identified a cluster of 503 genes (**Supplementary Table S1**)

Genes (414): ABCA6, ACKR3, ADAMTS4, ADAP2, ADIRF, ADRA2A, AFAP1, AKAP13, ALDH2, ALOX5AP, AMPD3, AMY1C, ANGPT2, ANKRD35, ANO1, ANTXR1, APBB1IP, AQP1, AR, ARB2A, ARHGAP1, ARHGAP24, ARID4B, ARL2BP, ARRDC4, ASPN, ATP5PF, ATP9A, B2M, B3GALT4, BCL6B, BHLHE22, BIK, BLTP1, BMPR2, BNC2, BRD1, BSPRY, C1QA, C1QB, C1R, C1S, C1orf162, C1orf54, CABIN1, CALD1, CALHM2, CAMK1D, CBX7, CCDC3, CCL18, CCL4, CCL8, CCN4, CCR5, CD2, CD34, CD48, CD8A, CDC40, CDCP1, CDH11, CDKL5, CELF2, CERT1, CFAP68, CFH, CFHR1, CGNL1, CH25H, CHST15, CILP, CLDN5, CLEC14A, CLEC3B, CLEC4A, CLEC7A, CMTM3, CMTM6, CMTM8, CNIH3, COL10A1, COL11A1, COL12A1, COL14A1, COL1A1, COL1A2, COL3A1, COL5A1, COL5A2, COL8A1, COL8A2, COMP, COX7A1, COXFA4L3, CPXM2, CSF1R, CTSF, CTSK, CTSZ, CXCL12, CXCL14, CXCL9, CXCR4, CYP1B1, CYP4Z1, CYTH1, DACH1, DACT1, DAZAP2, DCN, DCUN1D1, DDR1, DEPP1, DGCR2, DGCR8, DNALI1, DPP10, DUSP1, DYRK2, ECSCR, EDIL3, EFEMP1, EFHD1, EGR2, ELAPOR1, EMCN, EMX2, ENC1, EPN3, ERBB2, ERP27, ESAM, EXOC5, EYA2, F13A1, FAP, FBLN1, FCER1G, FCGBP, FCGR3A, FGF18, FKBP9, FMOD, FNDC1, FPR1, FRY, FRZB, GADD45B, GALNT3, GASK1B, GATM, GBP5, GFPT2, GIMAP1, GIMAP4, GIMAP5, GIT2, GJB2, GLIS3, GNAO1, GRP, GZMA, H4C13, H4C2, H4C3, HACD2, HACD4, HAVCR2, HBB, HERPUD1, HEYL, HGSNAT, HIF3A, HLA-DMA, HLA-DMB, HLA-DOA, HLA-DPA1, HLA-DPB1, HLA-DQA1, HLA-DQA2, HLA-DQB1, HLA-DRA, HLA-DRB4, HLA-DRB5, HMOX1, HOOK3, HOXB2, HOXB4, HTRA1, HTRA3, HVCN1, IFI27, IGF1, IGFBP5, IGSF6, IL10RA, IL13RA1, IL1B, IL4I1, IL7R, INPP5D, IRF9, IRX3, ITGAX, ITGB2, ITIH5, JAK1, JAML, KCND2, KCNJ2, KCNMB1, KCNS3, KIAA0930, KIAA1217, KIF26B, KLF2, KLF6, KLHDC9, LAMP5, LATS2, LAYN, LDAF1, LFNG, LHFPL6, LILRB2, LIPA, LMCD1, LMO7, LPGAT1, LPP, LST1, LTF, MAB21L1, MAFB, MALL, MAP9, MARCKS, MAU2, MBP, MFAP5, MGP, MICAL2, MICU3, MMP11, MMP19, MNDA, MPEG1, MS4A6A, MSR1, MX1, MXRA8, MYADM, MYLK, MYO1B, MYO1F, NCF2, NDUFC2, NEO1, NFIA, NFIB, NOTCH4, NOX4, NR4A2, NTN1, NUAK1, OGN, OLFML2B, OVOL2, PALLD, PAPOLA, PARP14, PCSK5, PDGFA, PDGFRB, PDGFRL, PDZK1IP1, PECAM1, PEX11B, PIP, PLA2G7, PLEK, PLEKHA1, PLEKHG3, PLN, PLXDC1, PLXDC2, PMEPA1, PMP22, POLR3E, PPIC, PPP3CC, PREX1, PRICKLE1, PRND, PTGIS, PTPRE, RAB11FIP2, RAB3D, RAB7B, RAI2, RALBP1, RAPH1, RASAL2, RASL11B, RASSF2, RASSF4, RBM12B, RBMS3, RECK, RFLNA, RGS1, RGS16, RGS5, RHEX, RHOBTB1, RIGI, RNASE1, RNASEL, RNF144B, RNF2, RSAD2, RSPO3, RTP4, S100A8, SAA1, SAMD9, SAMD9L, SCGB1D1, SCGB1D2, SCGB2A1, SCGB2A2, SEL1L, SELENOM, SFRP2, SFRP4, SH3PXD2A, SH3RF1, SIRPA, SLAMF8, SLC7A7, SLC8A1, SLC9A9, SLCO2B1, SLITRK6, SMAD1, SMOC2, SORCS2, SOX17, SPARCL1, SPON1, SPON2, SPOP, SRPX2, SULF1, SYNPO2, TAF2, TBC1D8B, TBL1XR1, TBX15, TCF7L2, TEK, TES, TESMIN, TFF3, THBS2, THSD4, TLN2, TLNRD1, TLR2, TLR7, TMEM125, TMEM200A, TMEM204, TMEM25, TMEM51, TNFAIP2, TNFAIP6, TNN, TNRC6B, TPRG1, TRIM13, TRPS1, TSEN34, TSHZ3, TSPAN5, TSPAN9, TSPYL5, TYROBP, VAV3, VSIG4, VWF, WDFY3, WDFY4, WIPF1, WNT2, WWC2, XAF1, YTHDC2, ZBTB20, ZBTB43, ZC3H12A, ZDHHC21, ZFHX4, ZFYVE1, ZNF234, ZNF264, ZNF292, ZNF436, ZNF469, ZNF561, ZNF587, ZNF644, ZNF683
Column: oncotarget-07-37649-s002.xls-Supplementary_Table_S3-Unnamed_1
Caption: cells and the matrix [26, 31]. Here, we identified a cluster of 503 genes (**Supplementary Table S1**)

Paper: PMC5122339
